Gene lists read by software from the paper's tables and supplementary files (Rummagene). Names were converted to human gene symbols, whatever the organism studied; row order is not kept.

Genes (32): BRSK1, BTK, DYRK1A, DYRK2, DYRK3, ERBB4, FLT1, HIPK1, HIPK3, MAP2K2, MAP2K6, MAP3K1, MAP3K5, MAPK10, MAPKAPK2, MAPKAPK3, MARK1, MARK2, MARK4, MKNK1, MKNK2, NEK6, PAK2, PDK1, PKN2, PLK1, RPS6KA5, SGK1, SRPK1, STK26, TBK1, TTK
Column: pone.0060086.s001.pdf-0-p38_delta_MAPK
Caption: been published previously [47], [48] while data for Syk Inhibitor II is shown in **Fig S1**  In vitro kinase selectivity of Syk Inhibitor II. The effect of 0.1 or 1 mM Syk inhibitor II on the ability of a panel of kinases to phosphorylate their substrates was determined. Results are expressed as the % kinase activity remaining relative to a control reaction with no inhibitor. Data is shown as the average and variance of two measurements. The methods used in the kinase selectivity screen are described in Bain et al, Biochemical Journal, 2007, 408 (3); 297–315.(PDF)  Click here for additional data file

Genes (40): BRSK2, CAMK1, CHEK1, CLK2, CSK, DAPK1, GCK, HIPK2, INSR, INSRR, IRAK4, JAK2, MAP2K1, MAP3K11, MAP3K9, MAPK1, MAPK15, MAPK3, MAPK8, MAPK9, MAPKAPK5, MARK3, MELK, MINK1, NUAK1, PAK4, PAK5, PAK6, PHKA2, PIM1, PIM2, PIM3, PKD1, RIPK2, RPS6KA3, RPS6KB1, STK11, STK3, SYK, YES1
Column: pone.0060086.s001.pdf-0-RSK1

Paper: PMC3606242
